Gene lists read by software from the paper's tables and supplementary files (Rummagene). Names were converted to human gene symbols, whatever the organism studied; row order is not kept.

Genes (7): SCARB1 FAS CD36 HMGCR ABCG1 SREBF2 ABCA1
Column: v1.xml-Table_2-Gene

Paper: PMC4140949
